Paper: PMC6903450 (part 1 of 5)
Source: Rummagene, which extracts columns of genes from supplementary tables. Genes are given as human symbols even where the study used another organism, and not in the table's order.

Column: JCSM-10-1295-s010.xlsx-E-Gene_Symbol
Caption: <0.01 were identified as dmCpG sites (n = 6258) (Figure 1A) (Supporting Information, Table **S1A**)  Table S1. Supporting Information  Click here for additional data file
Genes (1044): ETFA FHIP1B ARID4A RAP1GAP2 CDK5 ASH2L PARP4 CCDC28A NOX3 ASB8 SLC24A2 RAVER2 DPH5 MRPS31 CEP70 PIK3R5 HMGA1 MTERF3 DPYD DCUN1D4 UPF2 HDAC5 CDC25A GTF2A1L CHPF2 IFT56 RABIF CYS1 USP45 TMEM79 HOXA1 BANP CTDP1 XPNPEP3 NRG2 KLHL22 ITGA1 ANAPC5 C2orf69 CELF6 ZNF687 LRBA TOMM40 WDR7 ADORA2B P4HB TBCCD1 EGLN2 SEC11C BCL2 SNRPF TRIM35 PEX11G PIH1D1 CASP8AP2 COG6 RGS6 CCDC102A TOB2 DAAM1 DYNC1LI1 H1-10 CEP41 HDAC4 SYTL2 POLI ZDHHC7 DHX9 STT3A GORASP2 HSPA9 HECTD3 SLC35F5 ZNF649 SGTA TMEFF2 PPFIBP1 RNF146 WASL LYRM4 EEFSEC BPIFB4 RRP15 INTS8 MLLT3 TOM1 POLD4 MEX3A CCNE2 AQP11 USPL1 PINX1 LDB1 PACC1 TPGS1 ITPA RARB ROPN1L NPDC1 PRCC LRRC7 CAMK2D WDR18 ATP1B2 RUVBL2 AP3M1 EWSR1 PPARGC1B MTMR10 TFB1M RHBDF2 EFNB1 ACTR2 IFIH1 UCHL3 CRABP2 ZNF48 ANXA6 TATDN2 RUVBL1 ACOX3 CDKN2C DNAJC25-GNG10 MTF1 CYRIB UBR1 RTCA NEK4 CEACAM21 NTAN1 HACD2 NAT16 NR4A2 RAB1B RNF26 ZNF395 FDX2 PSMA4 RNASEH1 ZNF2 IFNAR2 STIMATE CNOT6L FUT8 HADHA PNPLA6 ABHD15 CCDC90B UCP2 TMEM101 EXOSC4 PFKFB4 IMPDH1 DCBLD2 MAP3K4 CERKL FLOT2 SMYD5 RMP64 UBB TBCK ACTB ZNF460 ITPR3 ACOX1 THOC1 TRUB2 OR5D18 CLIC5 ANKRD13D NCK1 FZR1 USP15 PANX1 RAB3IP MAGT1 NOXA1 CFAP36 CNBP PNN OR1C1 CCND1 PPP2R3C CDC14B CYLD SMIM13 ZFYVE16 RAG1 CSTF2T AASDH CFAP43 NICOL1 CEP295 C3orf22 SPC24 SLC4A2 C14orf119 PRDM4 G6PC3 SMAP1 GOT1 IL18R1 DFFA OAF PTPN1 ZNF573 SLCO1B3 PRKD2 NTRK2 KIF6 CREBBP PALD1 COQ5 PRICKLE3 ZMYM1 TTC9C MCOLN1 MYC COX19 NKAPD1 CDC27 SIN3B AMD1 ISOC1 UBA1 TMEM185B UQCRC1 ATP5F1C ZNF410 CCDC110 DUSP14 CEBPZ ATG4B CCT6B NBEAL2 RAP1B NAA30 WDR5 CNOT8 RYK FANCA DCAF6 CCDC39 MUS81 MCRIP1 ELP4 AP3D1 TRERF1 SLC39A8 SNRNP70 MNMIP1 STAT3 CSNK1G2 RNFT2 TRAPPC8 TKTL2 PRR12 AARS2 TXNDC5 MAP3K12 FAM177A1 DNM3 SLC22A15 EPHA10 GPSM3 IER2 TFIP11 PDE6D ZNF324 IFT122 ERBB3 RTBDN TAPBP OVCH2 PTPRR NAA25 TRIM45 NBPF1 SLC30A9 ABHD5 AKT2 OR5AK2 FNIP1 H3-3B TGFB3 EDEM3 GABARAP RBM22 EPRS1 LRRC41 KHNYN CMPK2 UCK2 EXOSC7 ERI3 DEDD SYCP2L NEDD9 L3MBTL3 SRCAP USP34 PDE4C EIF5A2 ZNF335 SCAND3 TIMMDC1 HSPA14 PRDM11 YTHDF1 SLC4A4 GRTP1 PCDHB9 HMGCS1 SLC60A2 KIF3B CIT IFT140 DCP1B ARHGAP6 PCNX3 CD72 CALCOCO1 CD300LG UTS2B MTURN BUB1B FAM161A ACYP1 RPLP1 ORC1 PHIP PDCD6IP MAOA PDE12 NFE2L1 DDA1 SPG21 PARP9 ADISSP ITGA9 SUCO ZBTB35 MCCC1 ARMC9 CIAPIN1 RNASEH2B UGP2 DGLUCY TMEM63B POU5F1 ANKRD37 FBXO21 NFRKB FAIM2 PRCP ANXA11 OGT GOLGA3 BLCAP CBLL1 ZNF200 CHSY3 UTP3 ZNF24 CORO7 PPP2R5A VPS11 POP4 GPAA1 CFL1 PRPF40B NOS1 ERMP1 KCNT1 WDR82 ARL5A AMACR UTP11 EDC4 FIZ1 NSUN4 BTF3 E2F7 TMUB1 PDE1A NPPC MCCC2 PBX1 ARMC1 FEM1C RSL24D1 KIF1B CFL2 S100A6 LCLAT1 IFT81 ZNF575 CC2D1B HELZ2 FASTK SMARCA2 SLC16A13 PREPL DDX55 PSMG1 MC1R H4C1 EMP2 RNF128 FBXO34 IRX4 PEX7 ITSN1 HMG20B TMEM203 ORC6 COA6 CEP131 TMEM214 FLII ARPC1B GH2 VSIR PAQR9 MESP2 DIPK2A DUSP10 THBS1 SQOR LINS1 ZNF510 QPCTL RHEBL1 PFAS SLC39A7 MRPS12 ALDH4A1 UVRAG SHKBP1 TMEM126A UBXN2A ZDHHC14 ADSL CISD1 USP46 EIF4G3 CYB5A FAM91A1 SEC22B BDP1 RPRD2 ZNF70 DNAI4 RIMKLB PPME1 DERL1 ARMH3 GNE ZKSCAN8 CIDEA CD248 MRPL18 ERH CLTA TRIAP1 NEU1 METAP2 FHOD1 GPR61 SNAI3 IRAK2 PTPRA PLPP5 LPGAT1 CYBA HES6 POMP WDR70 NUMBL SRP72 RHOT2 CCSAP PRR5-ARHGAP8 SSR3 TES ZDHHC5 SLC35B1 RPGRIP1L KAT6B TPP2 MRPL46 C1QL4 ELOC CORO1A PLLP PEX10 SLC51B USP43 CACNA1G COXFA4L2 NDUFA6 HNRNPA3 MRS2 RPL36AL DENR PRORP DPY19L4 CASKIN2 STAT2 SETDB1 SRF TNFAIP3 NUP98 EXOSC10 PLAT AGPAT5 PSD HOXA4 FAM156A IPO11 C2orf42 FOXJ2 L3MBTL2 AHCYL1 CASP9 PCOLCE2 PPP6R1 PHF12 ATP8B2 DNAJC18 RAD18 GSTZ1 ACTN4 RNF166 NPR1 MTFR2 ETF1 IPMK SDF2L1 MAZ NMRAL1 USP5 OR8B2 ZNF487 CDK8 RPRML PPP3R1 ANKRA2 PEX2 ANKRD12 SYCP1 MRTFA RNF149 TTLL3 CACNA1F CKAP2 BRPF1 COPZ1 PPIL3 NCOA3 DMWD FLOT1 IDH3A RCAN1 RBM15 SLC12A1 AP2A1 ZSWIM3 FAM111A GEMIN6 PRKAB2 METTL4 RGMB ZC4H2 PSMD3 ATXN1 PES1 CD276 CEP350 C2CD3 ZNF174 RYBP DORIP1 ASB17 BIN1 TCEA1 PYGB UBE2G2 PIP5K1B FEM1A FRMD6 ATP13A1 BMP8B PFN1 PDIA4 ANKRD42 UVSSA TNFAIP8 DTYMK USF3 TTC32 SLC16A10 UBFD1 PPP1R8 CDKN2B PPCDC ADCY3 CCDC85B LRRC8B TSGA10 GRPEL2 CBX3 STARD5 GALNT4 SNX11 COX16 SLCO5A1 TBXAS1 FADD JMJD6 PHACTR4 CFAP61 SETD2 VWA7 NRARP JOSD1 VPS26C TRUB1 KHSRP TASP1 NCOR2 FGL2 IP6K2 CAV1 POPDC1 CEP126 ATF6B FAM222A GTPBP1 THOP1 ERBIN ZBTB22 OR5L2 CYP4A22 DHX57 FLAD1 CFAP298 STOM UBAP2 GABARAPL2 CH25H WWP2 LRIF1 MDN1 SLC14A1 GGA1 SKIDA1 CCT7 WDFY3 LENG9 GLYR1 JPT1 AGK LMNB2 SPINK1 TMEM41B GPHN MCAT KATNB1 ICAM1 LNPK ZNF593 EXT2 DTWD2 NDUFB3 AIMP2 ARHGEF1 SYNGR4 CDC34 NIPA1 EXOC3 CARHSP1 TM7SF3 FGFRL1 SLC6A6 MCM2 CIITA SLC25A19 CALM2 CLOCK RHOB TRIM46 LRRC32 ZNF783 ZNF585A GATAD1 RBBP6 PIAS3 SNX2 MVD S100PBP TAPT1 ERCC1 SLC26A2 CCR6 PITPNB BCCIP TENT5A DSE DNAAF3 SUPV3L1 TTC38 MTUS1 OGA KLHL25 ZNF564 KICS2 UGDH SDHC ZFP90 HNRNPAB MYNN KNL1 NOP16 GINS3 IFT38 SPG7 TRIM37 TMPO LRR1 PAFAH1B1 YTHDF2 RRAS2 RGS19 OR4D10 IER5L TRPC5 VDR JADE2 DHX34 SYNGR3 C2orf15 FKBP1A PIP4P1 PBLD GSE1 KRT38 H4C5 FANCF PARP2 TRAFD1 ACSL1 NUDT15 FKBP3 GLB1L2 NEO1 DPP8 COQ4 ZFAND6 RAB40C ENDOG DNAAF2 BTBD10 PGBD4 SCGN UBXN8 CCDC177 MNT SDHAF4 MSN PDK3 PDK2 FXYD1 SCGB3A1 ADH4 LIN37 SMARCD1 PIGB TATDN1 PCIF1 IZUMO4 AXIN2 PRMT9 TMUB2 HAX1 NIT2 FBXO48 ANAPC1 PSMA6 PNO1 NIPSNAP1 OPRK1 PLEKHH3 PAGR1 RAB1A CCDC97 SEMA7A MARCHF8 LMO7 ING3 USP32 WDR62 ACOT9 SLC25A45 SMTN FDFT1 CTSO SOCS2 RASD2 SNAP29 WDR31 SIAH1 IZUMO2 RPL11 PSD4 SESN1 TMTC2 TDRD3 ITPR1 PLXNA2 DAPP1 ENPP4 ZNF135 DCP2 AP3B1 ATP2B4 RPAIN CDCA2 TAF1A ZNF442 PRR3 RAD17 ST8SIA4 HTRA2 CHST14 ZNF706 RHOT1 ETV4 B4GALNT1 MTRFR GADD45A PPM1K C6orf62 NDUFAF7 CDC25B PRMT3 ADGRF3 MYL6 SPMAP2L RWDD1 ST3GAL4 H4C3 FCSK CSNK1A1 DIP2B KDM1A TRIM59 NADK TP53BP1 HIPK1 TRAF4 PEX12 ULBP1 SDHD TIRAP ZNF512 OR5P2 PTGER4 UPF3A ATP2C1 ZSCAN25 SPIRE2 PDE5A KLB PIK3AP1 DNAJB5 IFT54 PLPP1 ZSWIM1 POM121L2 DDX49 PTCD3 NGDN ZNF614 NSMCE3 PARN ARL4A PNMA2 LIAT1 MYADM ATP23 NOS1AP SLC22A23 PPM1E RPRD1B SCN4B UBE2C SIN3A TLNRD1 MEF2A TMEM120A F2R USP49 SCN8A MYLK PYCR2 CPT1A PRRC2A MYCBP DDX21 TICAM2 IGSF9B ZNF136 KANSL1L POU4F1 EML2 ASCL1 PARP14 ARMH1 ATG4D TSSC4 GALK2 CPSF3 SCAF11 CCDC88C ABHD8 SERPINA9 EEF1B2 ARLN COPB2 PIGY TOMM5 HYOU1 SEPHS2 HERC4 ZRSR2 APOC3 MTIF2 ZBBX LIMD1 RNH1 ATP5MG ZPBP2 PBX3 RPL10A LSAMP PTPRE BBS7 HTR2C DOLPP1 SLC37A2 DCTN5 SCNM1 TMEM80 PIN1 SGK3 MBLAC2 CCDC163 CCDC184 WDR64 GFM2 TCAIM HSPA1B WBP1 CASC3 FKBP7 FAM32A CDV3 NDUFB1 GLI3 MIDEAS FNBP4 PLIN3 LETMD1 PAX6 SPDL1 ELOF1 TMF1 ATRX SACM1L PPP1R11 CYREN RBMXL1 GTF2H3 MICB NARS1 ESPL1 GNA12 PLXNA3 SPATA6 M6PR SLC2A4 UBAC2 PHF21B EGR2 PDHA1 STX4 PRKAR2A BMI1 ZC3H12A ANTXR2 RPL22L1 PANK3 SRGAP1 CCNG2 DBR1 MED6 FBXO30 ATP5PO FTL SIPA1 PRMT7 CLSPN ARF3 ZMYM3 SNAPIN SAFB2 SETD1B YBX3 TYR SFR1 PCNX2 USP38 LRRC47 EHMT2 FAH TRPT1 SERPINA3 STX2 GABRB3 MOCS3 NFIC RASSF3 HNRNPR RABGAP1 MADCAM1 TBC1D22A MCC KBTBD2 WDR89 PTBP3 NUCB2 PRDX5 PORCN

Column: JCSM-10-1295-s010.xlsx-F-Gene_Symbol
Caption: <0.01 were identified as dmCpG sites (n = 6258) (Figure 1A) (Supporting Information, Table **S1A**)  Table S1. Supporting Information  Click here for additional data file
Genes (363): IGFBP3 NTAQ1 ZNF814 NRXN1 ADCY7 CCL26 CCR3 DOP1B GRK1 ALOX15 B3GNT8 CPT1B HSPA4 COL4A4 ALPK2 RIMBP2 LRTM2 CD46 CPE C2orf92 PLD3 E2F2 TSLP APOB ELL3 CIMIP5 SUMO3 MTERF1 TRPV1 C1QTNF1 RNF6 ARL4C KDM1A ZNF185 EXTL3 FSD1L FARP1 PAGE2 SPMIP6 KCNJ14 COL4A3 NGB CLEC12B SNRPB2 GRB14 PCDHB3 SLC15A5 SELENOK DOK6 PPP1R3C OR1S2 ZBED8L SLC44A1 NUDT17 GALP ATL1 BEGAIN IL38 SCP2 ENTPD7 RELB RAB3C COMMD10 GFAP PIK3C2B SMARCA4 RNASEL RPL10L NME2 ARHGEF6 TOP3A GPR119 TOP1MT GTPBP3 FBXO42 LRRC59 KRT8 CLTRN OR51Q1 BNIP3L WDR12 YJEFN3 LETMD1 TOR4A METTL17 C11orf42 ADRB3 TRAPPC5 VWA7 HLA-DOA OR6B2 SGCE UTP23 SMAP2 BEST2 GJD4 PKD2 FHL2 HOXC12 CHST14 LIN7A ASPG PIWIL2 ZNF620 NYAP2 GTF2E2 SDR9C7 TTC31 PCDHA13 NPPA PRR9 ITPRIP POLR1F GPD1L KDM5B SLC2A8 LMTK2 IRF9 ROS1 ZNF200 FOXP1 PSME3 ZNF532 TMCO2 TLDC2 LRIG3 KANK1 DIRAS3 PPP1R14A EXD2 PTTG2 ORMDL3 TUBGCP4 SNRPN SERPINE2 PLEK2 GRB10 FNDC4 MEF2B DCC CSDC2 TMEM229B PHEX SYT1 DAGLB PLXDC2 CRADD CIMIP2A FUCA2 SSTR1 TIMM22 PHB2 CPNE9 DOCK1 OASL ARL14EP HDAC5 AHCYL2 CCPG1 PSEN1 FAM216A TMEM220 PDYN FKBP9 FMO5 CRK GABRR2 MORC1 DPY19L4 ZNF619 PANK1 ERMAP GPRASP3 KDELR2 SDR42E1 CEP15 DUOXA1 ARHGAP29 NHLH1 UHMK1 IGFL4 GPSM1 DIPK2B C1orf167 PLPP2 AMN PSMC4 HIGD1C CNKSR3 EXOC3L4 KLHL13 ATP4B TMEM41A PABIR1 MAP3K15 FGF22 ADGRG6 ESRRG RALBP1 RASGRP1 TTR BTN1A1 TOGARAM2 GRAP2 NDUFS2 MYH2 KCNJ1 TM4SF5 E2F8 RPS6KA2 UBE2U GRAMD1C ESR2 C4BPA JOSD2 DCAF4 ZFYVE19 GABRA2 CACNG6 SEBOX CCDC9B KRTAP2-1 CXCR5 HID1 PAX4 LFNG UQCR11 FBXO34 ATP10A SLC12A6 STK38 STEEP1 CMTM1 LTBP4 DNAJC2 CLASRP SUCLG2 CFAP92 CDC50B CDH8 HOXA5 ZNF397 NTM LPCAT2 REST GPRASP1 RFTN2 SLC51A CDH13 ZNF830 LGALS8 BTBD10 IL1B DNHD1 TCEA1 AADAT GPR142 FCHO1 TBX5 HSF5 PHF8 CAPSL TMEM237 WNT4 LONRF3 PLAGL2 CYTL1 ZNF112 ETNK2 STMN3 TEX29 COLGALT1 KRTAP23-1 NDUFB8 TUBG2 MRI1 TP73 MOB2 CDK5RAP2 ADAMTS6 SLC39A10 IQSEC2 SYTL2 TP53BP1 USH1C PPARGC1A INPP1 TESMIN EBAG9 SEC23IP IRF6 CRYAA PDE11A KRTAP10-2 MYO18A ALOX5AP CLUL1 CCDC154 LDLR STX6 GPM6A AGK CCDC190 PRR23A IFIT2 SERPINB8 NEU3 GATA1 TMEM184B PMPCB RBM46 KCNK18 CNTN1 CCDC32 POLR3H CLDN16 AMBRA1 OR4C16 MAB21L2 UNC80 SLC28A3 DUSP18 TBC1D12 EXOC2 NCOR2 HAVCR1 ACP7 PMEPA1 ADARB1 DNAJB1 AMER1 PEX19 PRKCZ NAV2 FAM178B SLC25A25 BOLA3 OR5H2 SAGE1 GIP HIP1R OSBPL7 NOL4 MMP12 STAT1 NCOA4 CATSPERQ EPX NXPE2 RNF113B SLC38A5 TENT5B ZNF718 ZNF549 CKS2 RUNX1T1 PTP4A1 SMIM19 CXCL17 EVC2 ADAT2 CISH THSD7A

Column: JCSM-10-1295-s012.xlsx-B-Gene_Symbol
Caption: (q value <0.05) based on the ‘gene symbols' of dmCpG sites (Supporting Information, Table **S3A**)  Table S3. Supporting Information  Click here for additional data file
Genes (2428): LDB1 CDC25B TNFSF13 MTAP KCNIP3 WRAP53 SYNM PEX11G PIP5K1B MED27 RAB1B LIN37 THBS2 BFSP1 MKS1 TMPO MAPK8IP1 RAB3C ELAVL2 ZKSCAN4 PTCH1 MFHAS1 DMKN IL17C PHLDB2 RYBP CYBA KCNH1 USF3 MARCHF7 MLXIPL DPYD ZDHHC22 FNBP4 COG6 MLLT3 UBE2C CEP350 SYTL3 KLHL6 DROSHA PHF1 NFKB2 RUNX3 CYRIB KCNQ5 UCKL1 PSCA SERPINB8 NPAS1 REV1 HAUS4 RASGEF1A DENND2B RBM6 RNF166 TBC1D23 TCF4 CMKLR1 SNRPF DZIP1 PRSS35 BCCIP LYRM7 TRPC4AP GRB10 ERBIN RSPO3 CDKN2B IFT38 STAT3 PRMT9 DNAJB2 JMY CENPT WWTR1 AURKA KLB ORC2 WNT10B MRPS27 SRPK2 NT5C2 NYAP2 THOC1 SUFU KAT5 RPL10A RPL36AL NPR1 DDX5 NUCLEOLIN TOMM34 GPC6 TES PEX5L CROCC NCK1 MYRIP PPME1 CASP8AP2 PPP2R5D RNF144A MAD2L1BP RAB8A AIMP1 DNAJB12 POP1 PEX10 HIF1AN MCRIP2 PDXK NRG1 DHX57 HYOU1 MBP CRYM EXOC8 PDK2 LRRC14 XPNPEP3 NFATC1 NAA30 HNRNPDL PCED1B GADD45A KRIT1 ZFYVE21 KIF6 CRADD AIP LRRC8A DFFA HK1 GOLGA3 EIF3E ACSL3 TRAF4 TP73 VEZT CDYL GOLGA1 RASSF3 ALKBH6 ASCL1 MEGF6 BCL2L14 CSDC2 ARFGEF3 PPP1R11 CUEDC2 GLUL BCR DOCK1 KATNB1 RNF40 SPICE1 RAB15 ANXA11 POMP FHOD1 CD2BP2 PPP1R3C STAT4 C1R MYH9 WWC3 COL7A1 SACK1C NGEF FMNL2 COL24A1 PHACTR3 PARN MEMO1 AHCYL1 TENM4 LAMTOR5 STOM DAB1 DAAM1 NPAT NMRAL1 PRL TASP1 TMEM120B PCNX4 NDUFS1 PSMC4 ZNF397 TMUB2 VWA2 PURA TOM1 CSNK2A2 ITSN1 RSPH3 TRPM8 GFI1 PLEKHG5 CLOCK EXD2 ENOX1 ACTN4 TENM2 NAV2 PANK1 ANKRD45 AKAP1 CCT6B INPP5A BICD2 MGST1 GFAP DENND6A LRPPRC APP PRCP WDR27 PTPN23 FAM111A ADA2 TYK2 NRAP TDRD3 SNTG1 CD72 CREBBP PTPN1 SCN4B USP6NL CMIP MAPK4 SCARB1 SRSF4 AHCYL2 ATAD2 PIWIL2 FANCF GOLM1 DHPS RAP1GAP2 DCP2 USH1C CMTM1 RIMS2 MYH13 GABRD SND1 FAM161A CCDC28A TAF15 DNAJC2 BRSK2 NOXO1 PHC1 IFIH1 ISYNA1 DCTN1 AGPAT4 MID1 BRME1 UNC119B UNG UPF3A CD300LG FMN1 CHRM2 STOML1 PHACTR4 ZNF385A AEN PPARA EPHB2 LRRC8C DYNC2I1 DYSF TRIM9 ACAT1 SEC22B PDHX JADE1 TCF7L2 RSL24D1 UBB CSNK1G2 CCPG1 PDCD11 PDYN FBXO22 TRIM8 ADGRB2 ATXN1 ACOX1 VPS36 FBLN1 TRIOBP DHDDS SRC ZNF564 E2F2 NEUROD4 SATB2 TPCN1 SGSM3 PAK4 UBXN2A KBTBD7 STX16 MMP15 SLC22A6 MDN1 SOCS2 GMDS PIK3AP1 PPP2R2B RAF1 RNF135 RNF111 FRMD6 CLK3 DOHH GPNMB ITGB4 MSN CAV1 RAI2 TPCN2 MEIOSIN RABGAP1L PPFIA1 FLT4 SCGB3A1 RUVBL2 POLD4 GABRB3 TMEM203 YBX1 GDI2 TRAPPC12 MRPS12 ZNF174 ADAM9 CXCR5 EXOC2 KDM5A TUBGCP4 TNK2 TTC23 RALBP1 C6orf89 LGALS8 CTNNBL1 FMNL1 RWDD1 PAFAH1B1 UBE2D2 C4BPA ARHGEF6 MORF4L1 LARP4 ZC4H2 EHMT2 GMFB RAD17 PC ADARB1 IPO5 FHIP1B NUCB2 AKT2 TLN2 AVPI1 NRG2 GRAP2 EMP2 PTRH2 NOTCH4 CHLSN CALHM3 ELMOD3 C9orf72 RGMB PTCD3 NUP98 JADE2 FSHB ING1 TBC1D16 LRRC8D FKRP NIBAN2 RABIF TGFBR2 WNT1 VPS53 UVSSA CNKSR3 ZNF415 NFRKB AMPH SAT1 TBC1D14 CNOT8 ERN1 DOCK10 DYRK2 COX19 HIP1R KHSRP EXOC6 DUSP10 CATSPER1 CHERP ELMO2 ATP2A2 DCBLD2 LETMD1 DIABLO GNAQ SMCR8 SRCAP DENND1A DENND6B ETFRF1 ABL2 UTP23 MMRN2 TAB2 VAV1 TCF12 COL19A1 HPSE2 SAP30L TNIK ADRB3 ROBO2 MSL3 PPP1R1A TUB GPR85 TIAM1 ZBTB22 TTI1 STK38 PDGFA PSMC6 RASD2 NDUFV2 DICER1 ATP10A SACK1B MAST1 ISOC1 CAB39L CRBN WHR1 SLC48A1 TSPAN15 TTBK1 ATP1A1 MRPL1 NADK2 EGR2 PTPRM RPLP0 PPP6C ACTR2 KDM4A TEAD1 STAU2 PDP1 LRRK1 NEDD4 PKN3 ABCB9 APOC3 STIM1 SYNJ2 TRIM31 YTHDF1 GET3 CHL1 RNF146 AHRR WSB1 PPP2R2C GTF2E2 ITPRIP PPP6R2 UPK3A CLASRP HTRA1 IL17RE PRKN SRSF7 PIN1 CBX3 PANK3 SUSD6 EXOSC10 LGR5 SAMD3 MAB21L2 SLC15A2 C2CD3 TRAPPC5 MYO5C AP3M1 ROPN1L RPL24 BCL3 SNX11 PTPRT SNAPIN IRF9 ELOVL5 E2F7 MRI1 WDR5 MSRB1 UBE3A MTOR NEK8 IGSF9B PRMT7 SLMAP NGB PYGB PROX1 GSE1 MYO5B AGPAT5 CEP70 SOBP RAPGEF6 TAGLN2 CENPF TMEM41A COXFA4 TOX3 DCLRE1B DENND1C TOB2 TIAM2 TAPBP HEXIM1 PAN2 GSDMD EEF1AKMT3 RALGAPB EXT2 FARS2 SLC39A13 TBCD AMER1 PDIA6 RASGEF1B MST1R LGALS3 NTRK3 KCNN2 AHR WDR82 JTB ERC1 C1orf21 HTRA2 BRPF1 FGF19 SH3BGR PIP5K1A ANKS1B POLE ARID5B PTGIS TRAK1 ITGB7 KCNAB1 MBNL1 SNX2 S100A6 CFL1 UNC13B AGO2 STRAP PPM1E CPS1 FBF1 NRXN1 PTPRD DENR ACSL6 COL11A2 RCSD1 RAB27A BCOR SLC38A2 OBSCN ZC3H12A CBFA2T2 FAM32A MYOM1 GIP SORBS2 LMTK2 CTPS2 MYO9A BRD9 SPG7 UNC13A PHIP PLEKHA7 ASCC1 KIF3B INS-IGF2 CARHSP1 NGDN LRPAP1 SLC4A2 MAD1L1 MTSS1 COCH IRAK2 PBX4 NCOA5 VARS1 SNAP23 GATA2 TRIM26 HSPB1 RBM42 GFER EP400 OAS3 NHLH1 ZNF646 TANC1 PKD2 CYTH3 XPO7 NELFE DSN1 CNOT6L CYB5A SCNM1 PDLIM3 SH3PXD2A IFT27 NOC2L FUCA2 ZNF410 STXBP5 IQSEC1 CSRP3 STT3A CPSF3 TMX3 DOCK2 VDR EPB41L4A ANK1 SLC30A1 DNAJC8 NAGPA SMTN GSTZ1 MAPKAP1 COMP ZNF335 RAG1 NFATC2 SLIT3 IRAK1BP1 RPH3AL ATOH8 FNIP1 PFN1 KIFBP IRF6 TMEM41B UTRN DENND2A MXI1 TMEM248 RHOT1 VTI1A EVL PHF7 EIF2B3 MECOM SEC24B TBX5 GTF3C2 WNT5A FANCC SERPINB9 PICK1 NR4A3 TP53BP2 CCNB1 PBX1 PPP2R5A VSIG4 KANK1 ADAMTS13 IP6K2 TICAM2 LEPROTL1 BFAR SPC24 MUSK ARHGDIG ANKRD52 ACTR5 MICAL2 MAF COL13A1 SYTL2 DCAF17 STAP2 CERS6 MAP3K4 NCOA4 UBE2J1 SELENOV RGL1 PRDM5 METTL21A VPS33A WDR12 ZNF274 SHKBP1 DHX38 CHRD REST DOT1L P3H1 ZNF20 CPNE7 TAOK3 SLC2A4 SESN1 SPTB BATF3 SPMIP4 RAP1B ZRSR2 HIPK2 PRR5 B3GNT8 STAG2 GTF2H3 CDKL3 CHRNA4 TGFB3 SDHAF1 GPR135 NXPE2 XPO6 CRK YEATS4 NME2 DCN GRAMD1C REEP5 QPRT B4GALT7 TMUB1 UFC1 CEP41 HCN2 DUT WNT4 ZFP2 NCKAP5L NRG3 MYC KPNA3 EIF5A2 POU5F1 DIRAS3 ATP4B BORCS8-MEF2B SMAP1 METTL3 CDK2 BCL11A NR4A2 PRRC2A PRMT3 COL10A1 ALK ZNF614 PELI2 RNH1 GANAB HSF1 UBA52 PRKD2 CD69 PTGER4 TIPRL CEP295 CCNE2 ITPR1 ARHGEF10 TRIM44 LEPR M1AP TFB1M CIITA U2AF2 ZNF862 EML2 PDE3B SMARCAD1 ARL4A SRSF1 ATP2B4 ATP8B1 ZNF419 RADIL CALD1 MYL6 HDAC4 SMARCD1 DUSP14 NSMCE3 RHOU AMACR COMMD10 BRD2 SPMAP2 CCDC110 DHX9 CCDC43 CCDC85B FBXW11 NCOA3 SPSB4 CLSPN NID2 SRF LAPTM5 APTX LMNB2 SLC22A4 VEGFB SEPSECS ALOX5AP PARP1 TIMM17B EEF1B2 BIN1 ZNF599 UGP2 DDA1 PSD PDE1A KRT8 FKBP1A MYO16 CEP89 MAPK7 ANKRA2 PWP1 APOB DNAJB5 SNAP29 GSTO2 PDK3 PAGE2 SDC2 LGR4 CERS2 KCNMA1 PPIL3 ELF3 CISD1 PLPP2 COQ5 ITPR3 FAM117B IFT122 TRPC5 SPATA13 COLEC11 CRABP2 SH2B1 RAB5C SDCCAG8 PIK3R4 TOMM7 SHMT2 CARD14 VRK2 ARID1B MYH2 IRF4 TOP2B NBEAL2 UCP2 FBXO7 TOMM40 AMN DPM2 DUOX2 TMOD2 IPO8 KIF9 MEGF8 TBC1D5 RASGRP1 GAK UHMK1 SEMA7A H1-10 GALP PRUNE1 IGFBPL1 SIN3B PPM1K GORASP2 CAMK2D RIMS1 CTDP1 EPHA10 MYO1D HACD2 TMOD3 HOXC13 CDC25A NDOR1 UBFD1 DENND4A ZFYVE16 CDH2 BABAM2 ZEB2 GFM2 MADD NUP214 BMP8B SERPINA3 PPCDC AKR7A2 SRP72 TNS4 MRTFB LCP1 PITPNC1 NEDD4L TRABD2A BTF3 FRMD3 CDK10 MICB TAFA5 IPPK DMD IL18R1 LAT FGF22 GAB1 SNTB1 BBS7 CBFA2T3 TFDP1 SERPINE2 RPLP1 WRAP73 USF1 ARHGAP4 SPTBN1 NUP50 LARP4B UTP3 ADAM22 ACTA2 PARP9 SHISA5 TBR1 LGALS3BP TLE4 CYLD KLC1 EHMT1 C1QL4 COG7 HOXA5 ADCK5 PEX7 COL4A3 TIRAP DGKQ THAP4 RAD21 TAF1A ATPAF1 G2E3 UPF1 COG2 ITGA4 PROK2 CD37 PITPNM2 ARHGAP22 ATP1B2 PRDX6 TAF11 RGS2 PLAT TSSC4 ANO4 IQSEC2 COMMD3 PTEN APOC2 PARP2 CDK16 ACOX3 CDC27 ACTN1 KIF4A TSEN2 REEP6 PMEPA1 STK24 SETD2 NFIX CLTRN DDX20 SLIT2 PRKACA SLC22A5 LTN1 MOCS3 CNGB1 UBAC2 PRPF38A RSRC1 CDC26 INTS8 CCDC88C NRXN3 NOXA1 IGF2BP2 ARHGAP6 SELENOM NOD1 ANXA6 CDC34 ASH2L PANX1 CEP164 GTPBP3 NEO1 STAB2 PCSK5 POU4F1 ARHGAP26 FKBP7 DUSP21 DOCK8 TBC1D9 EIF3L PDCD6IP ZC2HC1A RRAS2 PPARD FZR1 ETFBKMT FKBP15 ZNF649 KCTD7 PI4KA RPGRIP1L TRIB2 BCL11B CD38 SRCIN1 ARHGAP21 NDUFAB1 RBM11 PDE4DIP RALGAPA2 CTIF IHO1 RRAGB MYH7 HNRNPUL1 CLCN3 ETV4 PRPF8 HVCN1 FBXL12 EXOC6B RNF220 MICAL3 POU2F2 SMYD3 KIRREL3 AGBL4 UBE2G2 BRCC3 BMPR1B FEM1C MAP2 GEMIN6 HMG20B SMAP2 BORCS8 PPP6R1 RPS6KA2 FGF2 GPRASP1 CALM2 EGLN2 ZNF24 PSME3 FLII FTL DCUN1D4 HOXA1 CEP131 MSI1 SLC6A19 MNT SCOC F2R ARHGAP29 HARS2 HSPB8 TRIM59 KIRREL1 MGRN1 NPHP4 USP1 FKBPL SIPA1 DOK6 PPP3R1 ESPL1 TAP2 RAB37 SMCHD1 CYB5B GATA4 SLC51B SEMA6A CD2AP GPRASP3 MUC17 FASTK PARD3 UNC5B CRX NEURL4 GGA1 CCR1 LDAF1 HEXA DLC1 CISH SIM1 ARHGEF1 SCIN RRM2B PPP2R5E SCAF1 PHYHIP CTTN CAMK2B U2SURP POLI CPT1B ASAP1 MACROD1 HNRNPR ARL4C ABLIM1 PSEN1 CNOT3 CROT ESR2 ZFYVE19 SLAMF8 EPHA2 HNF1A PIAS3 ETF1 USP28 PUM1 SOX6 DAB2IP DOK4 CCSER2 RNF6 MTX2 IMPA1 MRTFA L3MBTL3 AXIN1 PABPN1 ECE1 TPD52L1 STIM2 MRPL12 FOXK1 RASGRP3 PIDD1 ADCY3 RGS19 MED6 ERGIC1 MADCAM1 CCT6A PPP2R3A MED8 FADD ELOF1 LONRF3 ORC1 GNE ETS1 MYO15A DDIT3 RIPK2 GPR50 TMTC2 PRKAA1 CSTF2T INPP4A DCC SPIRE2 ABR LHPP SETDB1 CEP83 GSK3A MCM3AP CDC50B PRDM16 SCAF11 ATP6V0A2 P2RX4 EIF3A AMMECR1 TIMP3 ATP1A3 GSG1L ADAMTS7 EBF3 DERL1 RIN3 SLC30A4 USP34 KHDC4 DDX21 CBLL1 PPP1R13B PIH1D1 SMARCA4 PCIF1 DNM3 ADAM12 ZFC3H1 TRUB2 GPA33 EPRS1 TRIM23 PTPN18 PTPRH POLR3C MCF2 STAT1 TMEM134 ARFIP1 DLG5 PLEKHM2 RBBP6 UBE2I CPEB3 CDH5 ENAH AANAT HGS IFIT2 LTBP4 WDR26 KCTD9 PLXDC2 UIMC1 KLF12 CDK5RAP2 STK39 XIAP IPO11 JARID2 MNAT1 RYR2 FLAD1 INTS9 FST TRERF1 CRYBB3 STX4 GPAA1 WDR24 CD34 APBA2 ALCAM RAC3 RBPJ RNF128 FLOT2 MXD1 CNNM4 NOS1AP PAXIP1 PINK1 VPS45 HAX1 WASL SCN5A PSD4 GOLGA4 AP2A2 TRAPPC8 TENT5B PASK NUDT15 IL6R IFNAR1 AADAT PLCE1 SLC22A23 KLHL18 KEAP1 PEX12 ESRRG INPP1 FGFR4 CD44 LZTR1 RPS21 KDM5B BAZ1A FANCA KIAA1328 SAFB2 ANTXR2 TMEM11 PREPL CNBP UTS2B VAV2 C19orf47 EMD TTC5 RBMS1 DAXX MAP4K1 IFT74 TNPO2 JAKMIP3 ERP44 TMEM86B MAP3K11 RNF26 PKM ZNF365 NAPEPLD DOCK7 PRKAR1B PSPC1 PIK3C2B PEX14 CHN2 P4HB DDX55 YES1 CCAR1 CHMP3 AXIN2 SPEN HSPA9 PSMA6 BNIP3L CDK13 RNF103 PTTG1IP NIPSNAP1 DPH1 NTRK1 AMDHD2 COL5A2 TXNRD2 HSPA14 EXOC3 IP6K1 AKAP12 VAC14 METRNL PTGDR SSC5D PMF1 THBS1 KSR2 SEMA5A WDR81 CANX ETFA PVALB ATRX MYB SPTBN2 CPLX1 STIMATE GNG2 MKNK2 CACUL1 HDAC9 SURF1 RBM15 ERBB3 FLOT1 CGNL1 PID1 FCHO1 ZNF687 TRIM39 DALRD3 NAPB PSMD3 VPS51 CACNA1D C1D ALDH4A1 MVD SPTBN5 FGD2 PIGA UBXN8 CCR6 FER HSPA4 UVRAG GNB1 PYCARD CCNH KIZ RGS6 RNF43 RORA ZNF136 PRKAR2A DEDD2 BLCAP GRK5 TIMM22 CDC14B SHMT1 CRYAA HECTD3 SPINK1 PLD6 AIMP2 TOM1L2 MESP2 HMGN2 MRC2 CEP152 NMNAT1 KDM2B ELK3 ARPC1B CLIC5 FXYD5 UBQLN4 PDIA4 FBXL19 AFAP1 OGT ZNF423 MAX RPS3 FOXO1 NVL MLKL LDLR RARG IL17RA PLEKHG1 PITPNM3 SLC29A3 ELOC DCTN5 SGK3 YIF1A DLGAP1 MCCC1 BMI1 STAC2 UBE2U FOXK2 RUVBL1 PABIR1 PCNT ANO2 PRKG1 LUC7L SIK1 CEP120 CYTL1 SKAP1 PARP10 ZMYM1 IFI35 CACNA1H KIF26A IFT54 SS18L1 GRK2 DDAH2 ZFAND6 TP53BP1 TAF10 BCAT1 PMM1 FAH MTHFD1L SLC24A2 NTNG2 GFRA3 LAMA1 CD276 RCAN1 HIRA CDH23 GMCL1 C1orf105 SMAD3 MEIS1 WDR90 NCAPD3 ECH1 HSPA1B SDC3 FOXJ2 TOP3A ERH TMEM14A CSTPP1 MOCOS CLU TSG101 PPP1R9A WWP2 CPT1A MEPE WWOX RAPGEF2 LRRC8B UBE3C MUS81 LIN7A COPS4 GRB14 RHBDF2 PRKCZ MTA2 AURKB RBM39 PGAP2 JOSD1 CCND3 ESYT2 ACOT7 PPP2R3C TBC1D1 SMAD6 ATP11A DGKZ FBXO34 PLXNA2 GOLGB1 FDFT1 PTPN21 MAT1A TLE3 NLRP7 AIFM1 KRTAP23-1 FAM20B WDR25 FKBP5 KPNA4 KALRN DOCK9 ENDOG AP1G1 RABGAP1 FUT8 MAP3K12 NLRP3 SHROOM2 TPP2 RELB ATP5PO COPS7A RNASEL LPP ZBTB9 MCIDAS ADAM11 TNIP1 PNKD MTCL1 FMN2 DESI1 RBL1 PROCA1 EXOC1 ELL3 COQ9 LRRC32 RAD18 EPS8 CEP126 FICD FKBP3 ATG4B ATF6B RLF LRRC4C RPE TBX18 TLNRD1 PPP6R3 SYT1 OCA2 RERE MOV10 BAG6 PNMA2 NADSYN1 PIAS1 TYMP DEDD MARK2 PRICKLE3 TXNDC5 IGSF11 KCTD16 DYNC1H1 GPR107 NECAB3 CDK9 GRPEL2 CPE ICAM1 SPAG8 PAK1 SCRN1 NPPA GPSM3 COL5A1 PTPRN RRP8 TRIM33 NSD1 IFNAR2 EWSR1 STARD13 NPDC1 RPTOR GTF2A1L TYR AKAP10 MOB2 ZXDA JMJD6 EFR3B MYO10 CLCN5 CHD5 NR2C2 C2orf42 YTHDF2 ESR1 CHAF1A PKD1L1 IPO4 IGFBP3 MAFF SHB WDR70 CCNB1IP1 TLE2 SUPT3H BEGAIN AMFR PRDM4 MUL1 SEC63 CSNK1D NSD2 CHID1 BLOC1S2 MAP1LC3B OPRK1 GABRR2 FHIT TRPC4 MTF1 H2BC9 CIAPIN1 MAP4K4 EXOSC7 METTL17 DNAJB6 DLL3 CIDEA PARP14 EYA3 LTB LRP5 ZNF185 ACAP1 RHOT2 USP46 PPP2R2D FAT1 TRPM7 TRIM10 IRF2BP1 IRF2 HMGA2 IKZF1 KDM1A HERC2 VPS11 DLX4 UXS1 PIK3IP1 CCL26 PRKAG3 EGFR RP9 RNF31 KIF18A MYO1F MPP7 GPN3 TMEM79 FH SACK1D CNTROB PDE5A ANAPC5 CORO7 TLR5 SLC44A3 MAP3K20 PAK6 C1QL3 NUP93 CRLF1 ATXN7 NAP1L4 TBC1D20 KLC3 RCOR3 CMTM4 GNAI2 CLPX M6PR CDC25C TSC2 NIPAL3 RNF216 AMOT SGTA FGD3 ZNHIT1 NDRG4 TECPR1 SEMA3E HSPA12B WDFY3 EXOSC4 NCOR2 COMMD8 CNTN2 PDE9A MCOLN1 ZNF830 NUP35 CREB5 CTDSP1 AP3B1 ITPA ADD1 PEX19 LBH MUC5B TICAM1 FBXO31 SNRPN ARRB1 MAST3 PEBP4 PAX6 PHF8 TSGA10 KANK2 SMG6 TTR IQSEC3 PRR3 AP2A1 IL10RA TRAFD1 LLGL2 ZFPM1 MVB12B CRIM1 ATXN2L HADHA NEURL1B SLC1A2 DYNC1LI1 SLC22A1 EBF4 ZNF460 MCTS1 PPARGC1B MINK1 ISG15 ARHGAP45 HTT SLC39A1 NIN PPP1R10 MDFIC SMARCA2 COL4A2 ZFYVE28 CDADC1 PYCR2 LRRC47 KDR CLPTM1 PTPN14 ITGB5 PLLP COPB2 CCR3 NAA16 WBP1 GMFG ECPAS CCNY PLXNA3 MEF2B STX6 CCT7 MYO1H PDCD6 IL12RB2 RYK NFE2L1 NINJ2 ATL1 STAT2 CCND1 SUMO3 POLE3 SNX15 CLTA PHB2 BZW2 B9D2 BICDL1 GABRA5 CELF1 PHF12 TEX14 GPRIN1 DNAJB1 SRGAP1 VPS41 CYS1 LRR1 CIB1 NUMBL S100PBP CKS2 RPA1 USPL1 MTERF3 UBR1 ATP8A1 NTM CFL2 HELZ2 CSNK1A1 PGRMC1 HOXC4 FAM91A1 FAM20C PDE6D SURF6 LAMB3 PFKP PHYH DNPEP GPR61 FOXP1 ATP6V1C1 PRKX TTC9C NTAQ1 LTBP2 CIMIP5 ARL6IP5 AMBRA1 IVD LIMD1 TACC1 FIZ1 TRIAP1 CELSR3 GPSM1 TFIP11 UTP15 TBC1D22A GP5 ITPRID2 SNRNP70 KRTAP12-2 EFHB TBX6 GRB2 IGBP1 MCF2L SH3RF3 KCNQ2 TBC1D10C CERK MEF2A TBC1D2B DAPP1 GLOD4 KLHL15 PTTG2 RAB23 PTPN13 SCN8A CUBN GABARAPL2 GALNT2 CASP2 DUOXA2 NSMCE1 DNAJC13 TMF1 NUDT16 CNTN1 SPG21 C1QTNF1 TESK2 OASL PPL PEX1 RFC4 CHORDC1 HOPX PTP4A1 SUCLG2 KLHL22 STON2 TPPP MYLK UQCRC1 HES6 ATXN10 PNPT1 NOM1 TRPC7 DNM1 PDHA1 METTL27 PRLR DYNC1I2 POLR2C SLC15A5 TCEA1 BMERB1 USP32 POP4 KAT6B TSLP TRIM2 PLEKHG4B TUBA4A MCCC2 IL1B COQ4 SDF2L1 MBD1 ANKRD13D YBX3 CC2D1B PNRC1 GNA12 DDX19B MC1R WDR62 LCOR PHC2 NDFIP2 ZFHX3 PLD3 GLRX3 H4C1 IRS4 OXCT1 ZSCAN1 CCDC28B CFAP36 MALL IGF2BP1 ARK2N ST6GAL1 DDHD1 VPS4A RHOBTB3 NFKBIB RPRD1B GPHN CCNL2 SETD1B ASB2 TNFAIP3 IFT140 MAZ SNAP47 RDH11 CLDN10 KLK6 SQSTM1 TRIM37 SMC2 AKR1A1 TSPAN14 PPIE PPFIBP1 EMC2 GPRC5B HLA-DMA CCDC90B PSTPIP1 PORCN SH3BP5L CCSAP PTPN3 DNAJC5B PHF20 PRKCI COASY AGPAT1 CDC42SE2 MICAL1 SPNS1 TMEM126B RNF14 GATAD2A OSBPL7 GLI3 PTPRR TMCC2 CCDC24 RIPOR2 DAPK3 RARB FOXP3 LRRC59 CCT4 PYGM SLC9A7 YOD1 SLC22A3 PLIN3 SACM1L HIPK1 VPS37C RAB1A SKP2 TRIM25 VPS72 TTC32 GABARAP ZNF827 PAIP2B PSMG1 NTRK2 PBXIP1 DNAAF5 PRCC TMEM132D GFPT2 CDH13 GLYR1 CLASP1 PTPRC PRDX5 FBXO42 LRP12 GOLPH3 SHISA9 CASP5 KIF1B NSUN4 UPF2 EIF3H GZMM ELP4 PTPRF ING3 ARMC1 GATA1 KNL1 USP47 APBB3 MYCBP ZC3H13 TIE1 ARAP1 FXYD1 ERCC1 PPP1R8 ZXDC ACTB MON1A HDAC5 FSTL4 POLRMT AGTR2 HNRNPA3 DSCAML1 PARP4 RASGRF2 PRMT8 NEU1 STX2 DNMT1 RBM22 ASB13 PRKAG1 SLC9A3 MORC2 IPO9 LCLAT1 ZC3H15 PPARGC1A L3MBTL2 MICALL1 TMEM237 PEX26 PTPRA IL38 CTNNA1 PSMA4 ARHGEF17 TLN1 FOSL2 CAMKK1 LIFR RNGTT CUTA ASIC2 TRPV1 ZNF592 ARHGAP24 NUP107 TENT5A NCAPG2 RHOB RAB10 GLB1 BUB1B RAD51B MYO18A CCDC57 USP5 TNK1 FARP1 RUNX1T1 CASC3 TNFAIP8 UBAP2 SHANK2 E2F8 ODAD1 UBA1 CDK8 WDR41 FOXRED2 IFT81 ILF3 PTK2B ISCU UCHL3 HLA-DOA BMP4 NDUFS2 CXCL17 AP1M2 COX16 ULBP1 EIF1AD RNF13 IMPACT PTPN5 SMARCC2 SPAG4 ATL3 ABTB3 UBE2K SMOC1 KLC2 RAB3IP HNRNPAB ERLIN2 MAP4K3 CACNA1G WIPF3 PIK3CA AUP1 MCM2 GTF2H1 SETBP1 RAB7A RAB11FIP3 UTP11 TOMM22 MAOB TACC2 GK NADK CDK5 SUPV3L1 ITGA9 EDC4 PEX2 ROS1 MYO1E ADAR SRGAP2 LSAMP GPD1L CASP9 SLC39A7 USP53 ORMDL3 FAIM CLDN16 CCL17 SCP2 KCNA4 ADGRG6 TRAM2 SIN3A CARD11 ALOX15 RPL11 BCL2 CD46 NOS1 RPS3A LASP1 MCC PSMD1 TATDN1 RICTOR ZNF219 HEG1 TXNDC12 CCT2 HMGN3 FHL2 NUP210 MMAB ZHX2 MTERF1 WNT3 HUNK CCDC6 GTF2E1 HMGA1 FAM156A PBLD MPRIP SNTG2 PRKAG2 LRRC7 GTF2IRD1 SERBP1 DCP1B WDR18 CANT1 PINX1 CREB3L3 ZNF783 WDR19 SNRPB2 PUS7L CDKN2C PAXBP1 PAFAH1B2 PGAM1 SDK1 WIPF1 EYA2 PPM1A COL23A1 NEDD9 SEC23IP KLHL12 KCNC1 ACSF2 DCAF6 CLEC12B NPRL2 PRKCA EFNB1 ANK3 BHLHE22 DYNC1I1 CDC42BPG GAREM1 TMC8 SELENOK GPM6A FEM1A PRKAB2 LINGO1 GUCY1A2 DLGAP2 SLC4A4 BANP USP49 DDX47 WBP4 TRAPPC9 GLRX NPPC HMGCS1 BOLA1 TPD52 DTNBP1 ENG DCTN4 SCIMP GINS3 CCL28 GYG1 CST9L PALD1 CTNND1 ATP5F1A SORCS1 SYNGAP1 MSC PTPRE PES1 SNX32 OSBP2 PSME4 PTPA KRT38 ORC6 DLGAP4 USP15 TGFB1I1 CTDSP2 STMN3 MCM5 MTFR2 ARPP21 MCRIP1 SYNGR3 TMOD1 ARL8B CORO1A PEPD SIAH1 CALCOCO1 ITGA1 RHEBL1 POPDC1 FDX2 LNPK BAD MRPL23 YAF2 ADAT2 PILRA NLGN2 GAS7 TNN SIPA1L1 IQCE PNN ZNF593 SPDL1 VENTX NR5A2 MRPS31 PTPN9 MYBPC3 ADRM1 SENP1 FZD5 CIT
